Source: Rummagene, which extracts columns of genes from supplementary tables. Genes are given as human symbols even where the study used another organism, and not in the table's order.

Genes (12): DLX5 GLI1 NFKB1 RUNX2 SMAD1 SMAD2 SMAD3 SMAD4 SMAD5 SOX9 SP7 TWIST1
Column: fphar-12-782095.nxml--Gene
Caption: enhancer sequences. The evaluated members of this family were basically not modulated by LPS (**Table 5**)  mRNA expression of transcription factors in the DPSCs before and after laser irradiationDLX5GLI1NFKB1RUNX2SMAD1SMAD2SMAD3SMAD4SMAD5SOX9SP7TWIST1

Paper: PMC8802107
